Paper: PMC11514315
Source: Rummagene, which extracts columns of genes from supplementary tables. Genes are given as human symbols even where the study used another organism, and not in the table's order.

Column: mmc1.pdf-0-Unnamed_0
Genes (22): ALOX5, CCL11, CCL17, CCL22, CCL5, CCR4, CHIA, GATA3, ICOS, IL1A, IL2RA, IL33, IL5, IL5RA, LY86, PDCD1, PGLYRP1, PRG2, RNASE2, SATB1, TNF, TNFRSF4

Column: mmc1.pdf-1-CCR3
Genes (7): CSF2, IL17RB, IL18, IL4, IL9, MUC13, TNFSF4
